Paper: PMC9740625
Source: Rummagene, which extracts columns of genes from supplementary tables. Genes are given as human symbols even where the study used another organism, and not in the table's order.

Column: ijms-23-15385.nxml--Gene_Symbols
Caption: of the hsa-miR-1275 were found from the 30 most frequently curated genes set individually (**Table 4**)  The potential target miRNAs of the 30 most frequently curated genes were predicted using the miRabel databaseGeneCXCL8TGFB1STAT3VEGFAALBAHRMAPK1PARP1TLR4ARhsa-miR-1275HMOX1CASP8AKT1CCL2MAPK3ABCC1RELATP53
Genes (30): ABCC1, AHR, AKT1, ALB, AR, BAX, BCL2, CASP3, CASP8, CAT, CCL2, CCND1, CXCL8, HIF1A, HMOX1, IL1B, IL6, INS, MAPK1, MAPK3, NFE2L2, PARP1, PTGS2, RELA, STAT3, TGFB1, TLR4, TNF, TP53, VEGFA

Column: ijms-23-15385.nxml--hsa-miR-31-5p
Genes (18): ABCC1, AHR, AKT1, ALB, AR, CASP8, CCL2, CXCL8, HMOX1, MAPK1, MAPK3, PARP1, RELA, STAT3, TGFB1, TLR4, TP53, VEGFA
